Paper: PMC8541728
Source: Rummagene, which extracts columns of genes from supplementary tables. Genes are given as human symbols even where the study used another organism, and not in the table's order.

Column: OpenVetJ-11-483.nxml--Treatments
Caption: Antioxidant sera levels revealed in **Table 5**  Antioxidants levels (Mean ±SE) in different broiler groups were supplied with clay-filtered waterOverall means concerning treatmentsG1G2G3G4G5G6Gcp-value
Genes (5): BAG6, C6orf47, CLIC1, GPANK1, PRB3
